Paper: PMC9687215
Source: Rummagene, which extracts columns of genes from supplementary tables. Genes are given as human symbols even where the study used another organism, and not in the table's order.

Column: biomolecules-12-01592.nxml--Inflammation
Caption: and AD2 the independent test set, resulting in a set of transcript disease predictors (**Table 2**)  Random Forest disease classifying transcript picksABCA1HLA-DRB1FKBP1ASULT1A1SERPINE2TUBB1NDUFAF3NUDT3RARRES3OSCARVSTM1MRPL2NUDT18TAPBPZFP36L2HPSEIGFBP3VARS2SASH1
Genes (7): C5, CXCL8, IL10RA, IL17RA, LIF, SERPING1, TNF

Column: biomolecules-12-01592.nxml--Epigenetics
Genes (6): DNMT1, DNMT3A, HDAC1, HDAC6, MBD2, SIRT1

Column: biomolecules-12-01592.nxml--Stress
Genes (9): CRYAB, FTH1, FTL, GAPDH, HSP90AB1, HSPB1, PTGS1, PTGS2, TFRC

Column: biomolecules-12-01592.nxml--GSE63060
Genes (18): AATF, APBB3, ATP5ME, CDK10, CETN2, CMTM2, DDIT4, GRAP, ING3, MED16, MRPL51, NDUFA1, NDUFS5, RPL36AL, SNTB2, STIP1, TFDP1, TPM3

Column: biomolecules-12-01592.nxml--GSE63061
Genes (12): C19orf12, CD72, COTL1, MRPL51, MS4A7, NDUFA1, NDUFS5, RPL36AL, RPS25, RPS27A, UFC1, UQCRH

Column: biomolecules-12-01592.nxml--GSE57475
Genes (17): ADA2, DAPK2, DHRS4L2, ELOVL4, ENTPD4, GEMIN6, GPR34, HPSE, LDLR, MFN2, NSUN7, OR51S1, OVCA2, PPP1R13L, SIAH2, THRA, TSC22D1

Column: biomolecules-12-01592.nxml--GSE99039
Genes (14): ASXL1, BHLHE40, CIRBP, EEIG1, EPB41L2, IRAG1, KIR3DL3, LILRB1, MRPS15, PTGDS, PTK2B, SIK3, SLC35A2, UBE3A

Column: biomolecules-12-01592.nxml--GSE99039_1
Genes (20): ANXA2, CENPK, CLPTM1, COL4A3, CRK, DCBLD2, DDX42, FANCD2, FBXL20, FECH, FNDC1, FYN, HIVEP3, LONP2, MCM3, SEPSECS, SESN3, SOCS6, UBE2D3, UBFD1

Column: biomolecules-12-01592.nxml--GSE112676
Genes (19): ABCA1, ARF4, ATP5ME, BRI3, C5AR1, CAPZA2, CD82, CHKB, CNPY3, CREBBP, CTSZ, HNRNPUL2, NRIP1, PPP2R5A, QPCT, RORA, SLC40A1, VIM, VPS13C

Column: biomolecules-12-01592.nxml--GSE112680
Genes (17): ACAA1, AIF1, ARHGAP30, ATP2B4, BRMS1, CX3CR1, H4C3, HLA-DRA, ISG15, NIN, PPP3R1, RNF44, RPS15A, S100A4, TMEM131, ZFP36L2, ZMIZ1

Column: biomolecules-12-01592.nxml--GSE140830
Genes (20): ATF6, BEX3, DEFA1B, DEFA3, DUSP1, FBP1, FYN, KLF2, KLF6, LCN2, METRNL, MS4A7, PET100, POLR1D, PPM1F, PRDX6, PTCRA, RUFY1, SNURF, UPK3BL1

Column: biomolecules-12-01592.nxml--GSE102008
Genes (19): ABCA1, FKBP1A, HLA-DRB1, HPSE, IGFBP3, MRPL2, NDUFAF3, NUDT18, NUDT3, OSCAR, PLAAT4, SASH1, SERPINE2, SULT1A1, TAPBP, TUBB1, VARS2, VSTM1, ZFP36L2
